Paper: PMC6078853
Source: Rummagene, which extracts columns of genes from supplementary tables. Genes are given as human symbols even where the study used another organism, and not in the table's order.

Column: molce-41-7-695-suppl2.xlsx-Sheet1-Table_S1_Genes_exhibiting_two-fold_changes_in_expression_between_WT_and_CTCF_KO_otocyst_with_FDR_less_than_0_05
Caption: p < 0.01, 269 genes were downregulated and 10 genes were upregulated (Fig. 3A; **Supplementary Table S1**)
Genes (254): ACKR1, ACSL1, ACTL6B, ADAM11, ADD2, AFAP1, AJAP1, AKAP6, ALCAM, ANK2, ANO1, AP3B2, APC2, APLP1, ASIC1, ASIC2, ATP1A3, ATP6V0E2, B3GAT2, BCL11B, CACNA1B, CACNA1E, CADM1, CADM3, CADPS, CCSER2, CDH6, CDHR1, CDK5R1, CELF3, CELSR3, CEND1, CHGA, CHRNA3, CHRNB2, CHST8, CLMP, CLNK, CLVS1, CMPK2, CNTN1, CNTN2, CNTN5, CORO2A, CPE, CPEB4, CRMP1, CRYM, CTSF, CYFIP2, CYRIA, DCX, DISP2, DMXL2, DNM3, DPYSL4, DRAXIN, DSP, DST, DTWD2, DUSP8, EBF1, EDIL3, ELAVL2, ELAVL3, ELAVL4, EMX2, EPHA5, ESRRG, ESYT1, EYA2, FAM171B, FAM219A, FAM78B, GABBR1, GABBR2, GABRB3, GALNT17, GAP43, GATA6, GDAP1, GDAP1L1, GFRA1, GNAO1, GNAT3, GNG3, GPM6B, GPRIN1, GRIA2, GRIK3, GRIN3A, GRM2, HECW1, HS3ST1, HSPA12A, HTR3A, INA, ISL1, ISL2, ISLR2, ITPK1, KCNA6, KCNE5, KCNH1, KCNMB2, KIF1A, KIF5A, KIF5C, KLF7, L1CAM, LGI4, LRP11, LRRC55, LRRN3, MANEAL, MAP1A, MAP1B, MAP3K13, MAPK10, MAPK11, MAPK8IP2, MAPT, MARCHF11, MLLT11, MMD2, MMP24, MOXD1, MREG, MTCL3, MYO16, MYT1, NAPB, NCAM1, NCAM2, NCAN, NDST3, NEFL, NEFM, NELL2, NEUROD1, NEUROD4, NEUROG1, NGFR, NHLH1, NHLH2, NPR2, NRCAM, NRG1, NRN1, NRXN1, NTRK1, NTRK2, NTRK3, NTSR1, OLFM1, ONECUT1, ONECUT2, OTUD7A, P2RX3, PAK5, PAPPA2, PARP6, PCDH17, PCDH9, PCLO, PCP4, PCSK2, PDE2A, PDE4DIP, PEX5L, PHLDA2, PHYHIPL, PIP4K2B, PIRT, PLEKHA2, POU4F1, POU6F2, PPP1R14A, PPP1R17, PPP1R1C, PRDM12, PRELID3A, PRKG1, PRPH, RAB3A, RAB6B, RALGDS, RBFOX3, REEP2, RET, RGS4, RIMS2, RIPOR2, RNASEL, ROBO2, RPRM, RTN2, RUFY3, RUNDC3A, RUNX1T1, SAMD5, SCG3, SCN3B, SCN7A, SCN9A, SDK1, SERPINI1, SFXN3, SH3RF3, SHC2, SHISA6, SHOX2, SLC17A6, SLC1A2, SLC45A3, SLC9A9, SLCO4A1, SMPD3, SNAP25, SNAP91, SNCG, SPOCK1, SRRM4, SST, ST18, STMN2, STMN3, STXBP1, SV2A, SYN1, SYN2, SYP, SYT11, SYT13, SYT2, TAGLN3, TBX3, TDRKH, THSD7A, THSD7B, TMEM163, TMEM178B, TMTC2, TPPP3, TRHDE, TRPA1, TRPV2, TTLL7, TUBB3, UNC79, VGLL2, WSCD2, XKR4, XKR7
